Paper: PMC11067349
Source: Rummagene, which extracts columns of genes from supplementary tables. Genes are given as human symbols even where the study used another organism, and not in the table's order.

Column: mmc7.xlsx-Supplementary_table_1-Unnamed_2
Genes (162): ULK3, RIPK2, PRKCD, BMX, BLK, CAMK2A, RET, MST1R, CDC42BPG, TESK2, PLK2, MASTL, PTK2, TTN, JAK2, ABL1, MAP2K2, ITK, AAK1, MAP3K7, DDR2, SRMS, MET, IRAK4, MAPK4, PAK2, MYLK3, RAF1, MLKL, CHEK2, STK24, FGFR4, FGFR2, JAK1, BMPR2, EPHA3, MAPK11, CDK9, PRKACG, IKBKE, MAP3K10, PDPK1, GRK1, FES, DYRK2, FYRD1, PRKCB, MAPKAPK2, NLK, CILK1, SRC, FYN, ERBB4, AKT3, MKNK1, PRKCQ, MERTK, RPS6KA2, NTRK2, MAPK12, FGFR3, MAP3K8, NEK6, PRKACA, NEK2, MAPK8, RPS6KA3, SGK1, CDK2, TEC, CAMKK2, MARK1, INSRR, EPHA2, PTK2B, CAMK1D, FGFR1, PRKCA, EPHA7, FLT3, STK16, EPHA6, PDGFRB, FER, CDK11B, IGF1R, PRKX, MAP3K20, FLT1, PAK6, DDR1, PLK1, KIT, FGR, ARAF, DMPK, MAP3K11, RPS6KA6, MAPK6, ROR2, PAK4, YES1, MAP3K1, PTK6, MYLK2, CSF1R, MKNK2, NTRK1, FRK, IRAK1, PKN2, BRAF, JAK3, MAP3K21, EIF2AK4, TYK2, PRKD1, MAPK3, DYRK1A, PAK1, CAMKK1, CDK11A, CDK1, MAPK9, RIPK1, MUSK, CLK2, MAP2K4, RPS6KA5, MAPKAPK5, PRKACB, TXK, BTK, AXL, PKN3, ZAP70, SIK1, PDGFRA, MTOR, ROR1, CAMK4, MAPK13, DYRK3, CAMK2B, RPS6KB2, CDK7, PRKCG, MAP2K5, MAP2K6, PRKD2, MYLK, HCK, HIPK3, GAK, CDK12, TEK, SYK, MAPK14, GSK3A, KDR, MAPK1, TESK1
